Source: Rummagene, which extracts columns of genes from supplementary tables. Genes are given as human symbols even where the study used another organism, and not in the table's order.

Genes (342): ACRBP, ADA, ADAM19, ADAM23, ADAM28, ADAMTS17, ADAMTS9, ADGRB3, ADH6, ADRB1, AGT, AK4, ALDH1A3, ALDOB, ANGPT2, ANKRD23, ANKRD29, ANKRD39, ANKS1B, APBB1IP, APOD, ARG2, ARHGAP22, ARL4C, ARSJ, ASCL2, ATP8A2, BEGAIN, BRINP1, BRS3, C11orf96, C1QB, C1QC, C1R, C1S, C3, C3orf70, C4A, C4B, C4B_2, C6orf58, CACHD1, CACNA2D3, CALCA, CALCB, CAPN13, CARD16, CASP1, CATSPERT, CCDC9B, CD300A, CD5, CD52, CD53, CD74, CD82, CD84, CDH10, CDKN1A, CES3, CFAP20DC, CFB, CFH, CFHR1, CH25H, CHL1, CIT, CLEC7A, CLTRN, CNTNAP5, COL15A1, COL1A1, COL28A1, COL4A3, COL4A4, COL6A3, CRABP1, CSF2RB, CSTA, CTNNA3, CTSE, CTSS, CTSV, CXCR4, CYP1B1, CYP39A1, CYS1, CYTIP, DCLK1, DGKB, DIAPH2, DIO2, DKK3, DPYD, DRC11, EEIG2, ELFN1, EPHA3, ERAP2, ERICH5, ESM1, EVI2A, F12, FAIM2, FAM107A, FAM163A, FAM89A, FBXO32, FCER1G, FFAR4, FGB, FGD2, FGL2, FGR, FOSL2, FOXE1, FRAS1, FSTL5, FTCD, FYB1, G6PC2, GABRA1, GABRB2, GAD1, GAL3ST4, GALNT10, GAP43, GAS2L3, GAS7, GBP3, GHRL, GLB1L3, GLDN, GNG7, GPAT2, GPR183, GPR19, GRIN2D, HCLS1, HCN4, HDC, HHATL, HIP1, HK2, HLA-DMA, HLA-DMB, HLA-DQA2, HLA-DQB1, HLA-DRB1, HLA-DRB3, HLA-DRB4, HLA-DRB5, HS6ST2, HSPA6, IER3, IFI16, IFI6, IFITM1, IGFBP2, IGFBP4, IGFN1, IGH, IGK, IKZF1, IL12RB1, IL13RA2, IL7R, INHBA, INPP5D, IRF8, ITGAM, ITGAX, ITGB2, ITIH4, JCHAIN, KCNAB2, KCNB1, KCNE4, KCNG3, KCNH8, KCNQ3, KCTD16, KDM5D, KY, LAIR1, LAMB4, LAMP3, LAPTM5, LCN10, LCP2, LIPG, LOC101927345, LRRTM2, LTBP1, LY86, LY96, LYZ, MCOLN3, MGST1, MIOX, MLIP, MLPH, MMP2, MRO, MS4A6A, MS4A7, MUC13, MYCN, MYLK3, MYOF, NAGS, NECTIN3, NEFL, NHLH2, NLRC5, NNMT, NPC1L1, NPY, NR4A2, NRG3, NRP2, NSG1, NTN1, OLFM4, ONECUT2, OSMR, PAPPA, PCDH10, PCDH20, PCK1, PCOLCE2, PCSK9, PDE4A, PDE4B, PDGFRA, PDPN, PDX1, PHACTR1, PHACTR3, PHLDA1, PIGA, PLA1A, PLA2G7, PLN, PMAIP1, PMFBP1, PON1, PPIC, PPP1R1A, PRG4, PRIMA1, PRSS16, PSAT1, PTGER4, PTP4A3, PTPRC, RAMP3, RARRES1, RASGRF1, RASGRP1, RASSF2, RASSF3, RDH10, REEP1, REG3A, RGS1, RGS16, RHBDL3, RIPOR3, RNASE6, RPRML, RUNX1, RUNX2, RYR2, S100A4, SAMSN1, SASH3, SATB2, SCN7A, SERPINB9, SERPING1, SERTM1, SIX2, SLA, SLAMF7, SLC16A7, SLC18A2, SLC24A2, SLC24A3, SLC26A4, SLC2A2, SLPI, SOCS1, SPOCK1, SPP1, SRGN, ST8SIA1, STAB1, STK17B, SULF1, SULF2, SUSD2, SV2B, SYT1, SYTL4, TAFA4, TBX2, TENM2, TFEC, TGIF1, TGM2, TLR1, TLR3, TMED6, TMEM132C, TMEM200C, TMEM37, TMEM45A, TMEM45B, TMEM47, TNFAIP2, TNFRSF10B, TPH1, TRIM22, TRIM55, TSHR, TSPAN5, UBD, UNC5D, VCAN, VSIG4, VWCE, WNT3, WNT5A, WSCD2, YAP1, YBX3, ZFP36L1, ZG16B, ZMAT4, ZNF578, ZNF595
Column: 41065_2025_385_MOESM1_ESM.xlsx-Sheet1-Unnamed_0

Genes (289): ABCC1, ACADSB, ACO1, ACSF2, ACSL3, ACSL4, ACVR1B, ADAM23, AEBP2, AGPAT3, AGPS, AIFM2, AKR1C1, AKR1C2, AKR1C3, ALB, ALOX5, ANO6, AQP3, AQP8, ARRDC3, ASNS, ATF2, ATF3, ATF4, ATG16L1, ATG3, ATG4D, ATM, ATP6V1G2, BACH1, BAP1, BCAT2, BECN1, BMAL1, BNIP3, BRD4, BRD7, BRPF1, CAPG, CAV1, CBS, CCDC6, CD44, CD82, CDKN1A, CDKN2A, CDO1, CEBPG, CFL1, CHAC1, CHMP5, CHMP6, CHP1, CIRBP, CISD1, CISD2, COX4I2, CPEB1, CTSB, CXCL2, CYB5R1, CYBB, CYGB, DAZAP1, DDIT3, DDIT4, DDR2, DLD, DPEP1, DPP4, DUSP1, EGFR, EGLN2, EGR1, EIF2AK4, EIF2S1, ELAVL1, ELOVL5, EMC2, ENPP2, FADS1, FADS2, FAR1, FBXW7, FH, FOXO4, FTH1, FXN, FZD7, G6PD, GABARAPL2, GABPB1, GCH1, GDF15, GJA1, GLS2, GOT1, GPT2, GPX2, GPX4, GRIA3, GSK3B, GSTZ1, HAMP, HDDC3, HELLS, HERPUD1, HIC1, HIF1A, HILPDA, HMGB1, HMOX1, HNF4A, HRAS, HSD17B11, HSF1, HSPB1, IDH1, IL1B, IL33, IL6, INTS2, IREB2, ISCU, JUN, KDM5A, KDM5C, KDM6B, KEAP1, KLHL24, KMT2D, KRAS, LAMP2, LGMN, LIFR, LIG3, LONP1, LPCAT3, LPIN1, LRRFIP1, LURAP1L, MAFG, MAP1LC3A, MAP3K14, MAP3K5, MAPK1, MAPK14, MAPK3, MAPK8, MAPK9, MDM2, MDM4, METTL14, MFN2, MIB1, MIB2, MICU1, MIOX, MLLT1, MMD, MT1G, MTCH1, MTDH, MTOR, MUC1, MYB, MYCN, NCF2, NCOA4, NDRG1, NF2, NFE2L2, NFS1, NGB, NNMT, NR1D2, NR4A1, NT5DC2, OSBPL9, OTUB1, OXSR1, P4HB, PANX1, PAQR3, PARK7, PCK2, PEBP1, PEX10, PEX12, PEX2, PEX3, PGD, PGRMC1, PHF21A, PHKG2, PIK3CA, PIR, PLA2G6, PLIN2, PLIN4, PML, POR, PRDX1, PRDX6, PRKAA1, PRKAA2, PRKCA, PROM2, PSAT1, PTEN, PTGS2, QSOX1, RB1, RELA, RGS4, RIPK1, RPTOR, SAT1, SCD, SCP2, SELENOI, SESN2, SETD1B, SIRT1, SIRT3, SLC11A2, SLC16A1, SLC1A4, SLC25A28, SLC2A1, SLC2A12, SLC2A14, SLC2A3, SLC2A6, SLC2A8, SLC38A1, SLC39A14, SLC39A7, SLC3A2, SLC40A1, SLC7A11, SLC7A5, SMAD7, SMG9, SMPD1, SNCA, SNX4, SOCS1, SP1, SQSTM1, SRC, SREBF1, SREBF2, SRXN1, STAT3, STEAP3, STMN1, TBK1, TF, TFRC, TGFB1, TGFBR1, TIMM9, TIMP1, TNFAIP3, TOR2A, TRIB3, TRIM21, TRIM26, TRIM46, TSC1, TUBE1, TXNRD1, UBC, ULK2, USP11, USP7, VDAC2, VEGFA, VLDLR, WWTR1, XBP1, YAP1, YTHDC2, YWHAE, YY1AP1, ZEB1, ZFP36
Column: 41065_2025_385_MOESM2_ESM.xlsx-Sheet1-RPL8

Genes (5): CDKN1A, MIOX, PSAT1, SOCS1, YAP1
Column: 41065_2025_385_MOESM3_ESM.xlsx-Sheet1-geneID

Genes (6): CDKN1A, MIOX, NNMT, PSAT1, SOCS1, YAP1
Column: 41065_2025_385_MOESM4_ESM.xlsx-Sheet1-geneID

Genes (45): CDX2, ERG, ESR2, ETV6, FOXA1, GABPA, GATA1, GATA2, GATA3, HMBOX1, HNF1A, HOXB4, IKZF1, JUN, LIN28B, MITF, MYC, MYCN, NFATC1, NFE2L1, NFKB1, NR2E1, NR2F2, NRF1, POU5F1, PRDM14, PROX1, RELA, RELB, REST, SETDB1, SMAD5, SNAI2, SOX17, SOX2, SOX4, STAT1, STAT3, TAL1, TP53, TP63, YY2, ZIC5, ZNF143, ZNF43
Column: 41065_2025_385_MOESM5_ESM.xlsx-Sheet1-node1; 41065_2025_385_MOESM7_ESM.xlsx-Sheet1-node1

Paper: PMC11834627
